Paper: PMC5390115 (part 30 of 38)
Source: Rummagene, which extracts columns of genes from supplementary tables. Genes are given as human symbols even where the study used another organism, and not in the table's order.

Column: mmc3.xlsx-DE_Lists_Exp_2-Unnamed_8
Genes (2178): A2M, ABCA1, ABCA3, ABCA4, ABCB1, ABCB6, ABCC3, ABCC4, ABCD1, ABCG1, ABHD15, ABHD16A, ABHD17A, ABHD2, ABHD3, ABHD4, ABI3, ABL2, ABLIM3, ACE, ACKR3, ACO2, ACOT11, ACSL5, ACTA2, ACTR10, ACTR3, ACVR1, ACVRL1, ACYP2, ADA, ADAM10, ADAM12, ADAM15, ADAM17, ADAM19, ADAM9, ADAMTS1, ADAMTS4, ADAMTS9, ADARB1, ADCY4, ADCY6, ADCY7, ADD3, ADGRA2, ADGRE2, ADGRF4, ADGRF5, ADGRG1, ADGRG6, ADGRL4, ADHFE1, ADORA2A, ADORA2B, ADRA2A, AFAP1, AFAP1L1, AGAP3, AGFG2, AGPAT3, AHNAK, AHR, AHRR, AIF1, AIP, AK1, AKAP12, AKAP13, AKAP19, AKR1C1, AKT1, AKT3, ALDH2, ALKBH3, ALOX12, ALPK3, ALX1, AMFR, AMHR2, AMPD3, ANGPT1, ANGPT2, ANGPTL2, ANGPTL4, ANGPTL6, ANKRD1, ANKRD13D, ANKRD46, ANP32B, ANPEP, ANTXR2, ANXA1, ANXA2, ANXA2R, ANXA4, ANXA5, ANXA6, ANXA7, AP4B1, AP5B1, AP5S1, APBA1, APBB1IP, APCDD1, APLF, APLN, APLNR, APLP2, APOB, APOBR, APOD, APOLD1, APP, AQP1, AREG, ARFGAP3, ARHGAP15, ARHGAP18, ARHGAP20, ARHGAP21, ARHGAP24, ARHGAP25, ARHGAP27, ARHGAP29, ARHGAP30, ARHGAP31, ARHGAP6, ARHGAP9, ARHGDIA, ARHGDIB, ARHGEF12, ARHGEF15, ARHGEF17, ARHGEF28, ARHGEF3, ARHGEF6, ARID5B, ARL2BP, ARL6IP5, ARMCX3, ARPC1B, ARPC4-TTLL3, ARPC5, ARRB1, ARRDC2, ARRDC3, ARRDC4, ARSA, ARSD, ARSF, ART4, ASAH1, ASAP2, ASB8, ASB9, ASXL1, ATF6, ATF6B, ATG4A, ATOSA, ATOSB, ATOX1, ATP10D, ATP1B1, ATP2A3, ATP2B4, ATP6AP1, ATP6V0A1, ATP6V0B, ATP6V0D1, ATP6V0E1, ATP6V1E1, ATP6V1H, ATP7A, ATP8B4, ATXN1, AVPR1A, B2M, B3GALT6, B3GAT3, B4GALNT1, B4GALT1, BAALC, BACE1, BACE2, BAG3, BAHCC1, BAMBI, BBIP1, BCAP29, BCAP31, BCAR3, BCHE, BCL10, BCL2, BCL6, BCL6B, BCORL1, BDKRB2, BEND6, BEND7, BFSP1, BGN, BHLHE40, BIN2, BIRC3, BLVRB, BMERB1, BMP1, BMP10, BMP2, BMP2K, BMP4, BMP6, BMPER, BMPR2, BNC1, BNIP3, BORCS6, BORCS7, BORCS8, BRF2, BRI3, BTBD10, BTG1, BTG2, BTK, BTN2A1, C11orf21, C11orf68, C11orf71, C11orf96, C16orf86, C1GALT1C1, C1QTNF5, C1QTNF6, C1orf116, C1orf54, C2CD2L, C4A, C4orf33, C5orf24, C6orf89, CA13, CA2, CACNA1C, CACNA2D4, CACNB3, CADM4, CALCOCO1, CALCOCO2, CALCRL, CALHM4, CALHM5, CAMK1, CAMK2D, CANT1, CAP1, CAP2, CAPN2, CAPNS1, CARD19, CARD6, CARD8, CASP4, CASP7, CASP8, CASS4, CAST, CASTOR1, CAT, CAV1, CAV2, CAVIN1, CAVIN2, CBFA2T3, CBLN1, CCDC102A, CCDC102B, CCDC126, CCDC159, CCDC167, CCDC22, CCDC3, CCDC32, CCDC50, CCDC68, CCDC81, CCDC82, CCDC85A, CCDC92, CCL2, CCL3, CCL3L1, CCL3L3, CCL4, CCM2, CCM2L, CCND1, CCND3, CCNDBP1, CCNG2, CCPG1, CCRL2, CCSER2, CD109, CD151, CD163, CD163L1, CD164, CD200R1, CD226, CD244, CD274, CD276, CD300A, CD302, CD33, CD34, CD3D, CD40, CD44, CD46, CD47, CD53, CD55, CD59, CD63, CD68, CD69, CD81, CD82, CD84, CD93, CD99, CD99L2, CDADC1, CDC37, CDC42EP1, CDC42EP2, CDH11, CDH13, CDH5, CDK17, CDK19, CDKL3, CDKN1A, CDKN1C, CDKN2B, CDKN2C, CDKN2D, CDYL2, CEACAM21, CEMIP2, CEP112, CEP19, CERCAM, CETP, CFAP161, CFAP184, CFAP45, CFH, CFL2, CFP, CHAC1, CHCHD2, CHD3, CHIC2, CHMP3, CHMP5, CHPF2, CHST1, CHST11, CHST15, CHST3, CHSY3, CIAO3, CIB1, CITED2, CKAP4, CLCF1, CLCN3, CLCN4, CLDN5, CLDND1, CLEC11A, CLEC14A, CLEC1A, CLEC1B, CLEC2B, CLIC1, CLIP1, CLIP2, CLIP4, CLK3, CLN3, CLN5, CLTB, CMPK1, CMPK2, CMTM3, CMTM5, CNIH3, CNKSR3, CNOT6L, CNPY4, CNRIP1, CNTNAP1, COBLL1, COL15A1, COL24A1, COL25A1, COL3A1, COL4A1, COL4A2, COL5A1, COL5A2, COL5A3, COL6A2, COL6A5, COL8A1, COLEC10, COLEC12, COLGALT1, COMMD3, COMMD3-BMI1, COMMD8, COPZ2, COQ10B, COQ6, CORO1B, CORO1C, CORO2B, CORO7, CPEB2, CPED1, CPM, CPNE2, CPNE8, CPPED1, CPQ, CPXM2, CRAT, CREB5, CREBRF, CREG1, CREG2, CRELD1, CREM, CRHBP, CRIM1, CRIP2, CRTAC1, CRTC3, CRYL1, CSF1R, CSF2RB, CSGALNACT1, CSGALNACT2, CSPG4, CSRNP1, CSRP1, CSTB, CTBS, CTDSP1, CTIF, CTNS, CTSA, CTSB, CTSD, CTSL, CTSO, CTSZ, CTTNBP2NL, CUBN, CUEDC2, CUL7, CXCL1, CXCL2, CXCL8, CXCR4, CYB561A3, CYB5D2, CYB5R1, CYP1A1, CYP1B1, CYP27A1, CYRIA, CYSTM1, CYTH4, DAAM1, DAB2, DACH1, DAD1, DAP, DAP3, DAPK2, DAPP1, DAZAP2, DCBLD1, DCHS1, DCLK2, DCTN3, DDAH2, DDIT3, DDIT4L, DDX60L, DEGS1, DENND3, DENND4A, DEPP1, DGKA, DGKD, DGKG, DGKH, DGKI, DHRS7, DHRS7B, DHX32, DIPK1B, DIPK2B, DISC1, DLC1, DLK1, DLL4, DLX3, DMTN, DNAAF19, DNAAF9, DNAH1, DNAI4, DNAJB2, DNAJB4, DNAJB9, DNAJC1, DNAJC3, DNAJC6, DNASE1L1, DOCK10, DOCK11, DOCK4, DOCK6, DOCK8, DOCK9, DOK1, DOK2, DOK6, DPF3, DPH3, DPY19L1, DRAM1, DRP2, DTNBP1, DUSP1, DUSP10, DUSP14, DUSP18, DUSP3, DUSP4, DUSP8, DYNC1I1, DYNLT2B, DYNLT3, DYNLT5, DYRK4, DYSF, EBF1, ECE1, ECM1, ECSCR, EDEM1, EDEM2, EDEM3, EDN1, EEF1AKMT3, EFCAB14, EFEMP2, EFNA1, EFNB1, EFNB2, EGF, EGFL7, EGFLAM, EGLN1, EHBP1L1, EHD1, EHD2, EHD4, ELF1, ELF4, ELK3, ELMO1, ELOVL1, ELOVL7, EMC3, EMC7, EMCN, EMILIN1, EMILIN2, EML3, EMP1, EMP3, ENC1, ENDOD1, ENDOV, ENG, ENKUR, ENPP4, ENTPD1, EOGT, EOLA1, EPAS1, EPB41L4A, EPDR1, EPHA2, EPHX4, EPOR, ERAP2, ERG, ERMAP, ESAM, ESM1, ETHE1, ETS1, EVA1A, EVA1B, EVA1C, EXOC3L1, EXOC3L2, EXOC6, F2R, F2RL1, F2RL2, F2RL3, FAHD1, FAM107B, FAM114A1, FAM114A2, FAM124B, FAM161B, FAM174A, FAM177A1, FAM194C, FAM219A, FAM241A, FAM43A, FAM50A, FAM78A, FAM89A, FAM89B, FAR2, FAS, FAT4, FAXDC2, FBN1, FBN2, FBRS, FBXL13, FBXL17, FBXL3, FBXO8, FBXW5, FCER1G, FCGR1A, FCGR2A, FCGRT, FCHO2, FCMR, FCN3, FDXR, FER1L6, FERMT3, FES, FEZ1, FEZ2, FGD5, FGF12, FGF23, FHIP2B, FHOD1, FIGNL2, FILIP1, FILIP1L, FITM2, FKBP1A, FKBP7, FKBP9, FLI1, FLNC, FLRT2, FLRT3, FLT1, FLT4, FLYWCH1, FLYWCH2, FMN2, FMNL3, FN1, FNDC3A, FNDC3B, FOLH1, FOS, FOSB, FOSL1, FOSL2, FOXA1, FOXC1, FOXD1, FOXF1, FOXJ2, FOXP2, FRMD3, FRMD4A, FRMD4B, FRMD8, FRMPD2, FTL, FURIN, FUT8, FYB1, FYN, FZD4, FZD6, FZD8, G6PD, GAB2, GAB3, GABARAPL1, GABRE, GAD1, GADD45A, GALC, GALE, GALK2, GALNS, GALNT1, GALNT18, GALNT5, GAPT, GAS2L1, GASK1B, GATA1, GATA2, GATA3, GATA4, GATA6, GBA1, GBE1, GBGT1, GBP2, GCLM, GCOM1, GCSAML, GDF15, GDPD5, GET1, GFI1B, GHITM, GIMAP1, GIMAP4, GIMAP5, GIMAP6, GIMAP7, GIMAP8, GIPC3, GIT2, GJA4, GJA5, GLB1, GLCE, GLIS3, GLRX, GLUD2, GMFG, GMPR, GNA14, GNAI1, GNAI2, GNB2, GNG11, GNG2, GNPDA2, GNS, GOLGA7B, GOLIM4, GON7, GP1BA, GP1BB, GP5, GP9, GPATCH11, GPCPD1, GPKOW, GPR162, GPR4, GPR75-ASB3, GPR85, GPRC5A, GPRC5C, GPRIN3, GPSM3, GPX1, GPX7, GRAP, GRAP2, GRB10, GREB1L, GREM1, GRK5, GRN, GSAP, GSDME, GSN, GSTK1, GSTM3, GSTO1, GSTO2, GUCY1B1, GYPA, GYPB, GYPC, GYPE, H1-0, H2AC18, H2AC19, H2BC12, H6PD, HABP4, HACD4, HADHB, HAGH, HAND1, HAND2, HAPLN1, HAVCR2, HBA1, HBA2, HBD, HBE1, HBEGF, HBG1, HBG2, HBP1, HCFC2, HCK, HCLS1, HECA, HECW2, HEG1, HEMGN, HERC3, HERPUD1, HES2, HEXA, HEXB, HEY1, HGSNAT, HHAT, HHEX, HHIP, HID1, HIP1R, HIPK2, HIPK3, HIVEP3, HLA-B, HLA-E, HLX, HMGCL, HMOX1, HMOX2, HOMEZ, HOPX, HOXB2, HOXB3, HOXB4, HOXB5, HOXB6, HOXB7, HOXB8, HOXB9, HPCAL1, HPGD, HPS1, HPSE, HPSE2, HRAS, HRH1, HS1BP3, HS3ST1, HSD17B11, HSD17B14, HSFX1, HSPA6, HSPB8, HSPG2, HTRA1, HTRA3, HVCN1, HYAL2, HYAL3, ICAM1, ICAM2, ICAM4, ICAM5, IDH2, IDS, IER3, IER5, IFFO1, IFFO2, IFI16, IFI6, IFIH1, IFIT3, IFIT5, IFNAR1, IFNGR1, IFT20, IGF2, IGF2R, IGFBP1, IGFBP2, IGFBP3, IGFBP4, IGFBP5, IGFBP7, IGIP, IKBIP, IKZF1, IL10RA, IL10RB, IL13RA1, IL16, IL18R1, IL1A, IL1B, IL1R1, IL1RAP, IL24, IL2RG, IL31RA, IL32, IL33R, IL3RA, IL6, IL6R, IL6ST, IL7R, ILDR2, INF2, ING4, INKA1, INPP1, INPP5A, INPP5D, INSIG2, INSYN2B, INVS, IPCEF1, IRAG1, IRAG2, IRAK2, IRAK4, IRF2, ISG15, ISG20, ITFG1, ITGA1, ITGA10, ITGA11, ITGA2, ITGA2B, ITGA3, ITGA4, ITGA5, ITGA8, ITGA9, ITGAV, ITGB1, ITGB1BP1, ITGB2, ITGB3, ITGB6, ITM2A, ITM2B, ITPKB, ITPR1, ITPRID2, ITPRIPL2, ITSN2, JAG1, JAG2, JAK1, JAK2, JAM3, JAML, JCAD, JMJD6, JOSD1, JOSD2, JPH2, JUN, JUNB, KALRN, KANK3, KAT2B, KBTBD11, KCNA6, KCNF1, KCNJ15, KCNJ2, KCNK17, KCNN3, KCTD20, KCTD21, KDM6B, KDR, KEL, KIAA0513, KIAA1549L, KIF13B, KIF26B, KIF5B, KIFAP3, KIFC3, KITLG, KL, KLF13, KLF2, KLF3, KLF6, KLF9, KLHDC8B, KLHL2, KLHL22, KLHL24, KLHL4, KLHL5, KLHL6, KLK6, KRCC1, KRT79, LACC1, LAMA4, LAMB1, LAMB2, LAMB3, LAMC1, LAMP1, LAMP2, LAMTOR2, LAPTM5, LAT, LAT2, LAYN, LBH, LCP1, LCP2, LDB2, LDLRAD2, LDLRAD4, LENG1, LEPR, LEPROT, LGALS1, LGALS8, LGALS9, LGALSL, LHX1, LIFR, LIG4, LIMCH1, LIMS1, LIMS3, LIPA, LIPG, LIPH, LIX1L, LMBRD2, LMF1, LMF2, LMNA, LMO2, LNPEP, LONRF3, LOX, LOXL2, LPAR5, LPAR6, LPCAT2, LPIN1, LPL, LRATD1, LRCH1, LRIG3, LRP10, LRP12, LRRC32, LRRC4, LRRC70, LRRC8C, LRRFIP2, LRRN4, LSP1, LST1, LTBP1, LTBP2, LTBR, LTK, LUM, LURAP1L, LXN, LY6G6D, LY6G6F, LY96, LYL1, LYRM1, LYST, LYVE1, LYZ, MAF, MAFF, MAFK, MAGED2, MAGED4, MAGEH1, MAGIX, MAML3, MAMLD1, MAN1A1, MAN1A2, MAN1B1, MAN2A2, MAN2B2, MAP1A, MAP1B, MAP1LC3A, MAP1LC3B, MAP1LC3B2, MAP3K11, MAP3K15, MAP3K3, MAP3K5, MAP3K6, MAP3K7CL, MAP4K2, MAP4K4, MAP7D1, MAPK11, MAPK13, MAPKAPK2, MAPRE3, MARCHF3, MARCHF4, MARCHF9, MARK4, MASP1, MAST4, MATCAP2, MBD5, MBNL1, MBNL2, MCAM, ME1, ME3, MECOM, MED8, MEF2A, MEF2C, MEF2D, MEIS1, MEIS2, MELTF, MERTK, METRNL, MFAP3L, MFNG, MFRP, MFSD1, MFSD2B, MGAM, MGAT4A, MGAT4B, MGST2, MICA, MICAL2, MICALL1, MICALL2, MID2, MIEN1, MITF, MLC1, MLKL, MLLT11, MLLT3, MLLT6, MMP1, MMP10, MMP13, MMP14, MMP2, MMP9, MMRN1, MMRN2, MOB3A, MOB3C, MORC4, MOSPD1, MPC1, MPIG6B, MPP1, MRC1, MRC2, MROH1, MSANTD3-TMEFF1, MSL3, MSN, MSRA, MSRB3, MSX1, MSX2, MTMR6, MTRF1L, MTSS1, MTURN, MVB12A, MVP, MXD1, MXD4, MXI1, MXRA7, MYB, MYCT1, MYDGF, MYH15, MYH6, MYH9, MYL12A, MYL12B, MYL4, MYLK, MYO1C, MYO1D, MYO1F, MYO6, MYOF, MYOZ2, MYRF, MYZAP, NAA30, NAA38, NABP1, NAP1L5, NBPF15, NBPF4, NBPF6, NBPF9, NCEH1, NCF4, NCKAP1L, NCOA4, NDEL1, NDRG1, NDRG2, NDUFAF3, NDUFC2, NECAP2, NEDD4, NEDD9, NEK11, NEK6, NETO1, NEU1, NFATC1, NFE2, NFKB1, NFKB2, NGFR, NHERF2, NHLH2, NIBAN2, NID1, NID2, NIN, NIPAL2, NIPAL3, NIPSNAP3A, NKX2-5, NLRC3, NLRP1, NLRP3, NMI, NMNAT1, NMRK1, NNMT, NOD1, NOL3, NOL4L, NOS2, NOS3, NOSTRIN, NOTCH1, NOTCH4, NOX4, NPAS2, NPDC1, NPL, NPR3, NQO1, NR2F2, NR4A1, NR4A3, NR5A2, NRCAM, NRG1, NRGN, NRIP3, NRN1, NRP1, NRP2, NRROS, NRSN2, NT5E, NTAN1, NTNG2, NTRK1, NTRK2, NUCB1, NUCB2, NUDT18, NUDT2, NUMB, NXF3, OAF, OAS1, OAS2, OAS3, OIT3, OPN3, OPRL1, OPTN, OR2W3, ORAI2, ORAI3, OS9, OSBPL5, OSGIN1, OSMR, OSTF1, OSTM1, OXSM, P2RX1, P3H1, P4HA2, PALLD, PALM, PALM2AKAP2, PALMD, PAM, PAPPA, PAQR3, PARVA, PARVB, PARVG, PBXIP1, PCDH10, PCDH12, PCDH17, PCDHA10, PCDHA4, PCDHB10, PCDHB15, PCDHB16, PCDHB2, PCDHB7, PCDHB9, PCDHGB2, PCDHGB6, PCDHGB7, PCDHGC3, PCGF5, PCSK6, PCTP, PCYT1A, PDCD1LG2, PDE1C, PDE3A, PDE4D, PDE7B, PDE8A, PDE8B, PDGFB, PDGFC, PDGFD, PDGFRA, PDK4, PDLIM3, PDLIM5, PDZD2, PEA15, PEAR1, PECAM1, PELO, PEX6, PF4, PGF, PHACTR1, PHC2, PHF11, PHLDA1, PHLDA2, PHLDB1, PHTF1, PHYKPL, PI16, PICALM, PIEZO1, PIEZO2, PIGH, PIK3CA, PIK3CG, PIK3IP1, PIK3R1, PIK3R6, PIM3, PIP5K1C, PIR, PITPNM2, PITX2, PKHD1L1, PKIA, PKIG, PLA2G15, PLA2G4C, PLAGL1, PLAT, PLAU, PLAUR, PLCB2, PLCG2, PLCL1, PLD1, PLEC, PLEK, PLEK2, PLEKHA1, PLEKHG1, PLEKHM1, PLEKHO1, PLIN2, PLIN3, PLK2, PLK3, PLOD1, PLOD3, PLP2, PLPP3, PLVAP, PLXNA2, PLXNA3, PLXNB3, PLXND1, PMP22, PNP, PNPLA8, PNRC1, POLD4, POLK, POLR3GL, PON2, POPDC1, POPDC3, POU2F2, POU4F1, PPARA, PPARG, PPBP, PPFIBP1, PPIC, PPM1F, PPP1R14C, PPP1R15A, PPP1R16B, PPP1R18, PPP1R3D, PPP1R9B, PPP2R5B, PPP3CC, PPT2, PRCP, PRDM1, PREX1, PRG2, PRICKLE4, PRKAA1, PRKCE, PRKCH, PRND, PRNP, PROCR, PROS1, PRR14, PRR29, PRR5, PRR5L, PRRX1, PRSS23, PRSS35, PRTG, PRXL2C, PSAP, PSD4, PSTPIP2, PTCHD4, PTGFR, PTGR1, PTGR3, PTGS1, PTGS2, PTHLH, PTK2B, PTP4A3, PTPN22, PTPN7, PTPRB, PTPRC, PTPRE, PTPRM, PTPRN, PTTG1IP, PTX3, PURA, PWWP3B, PXDC1, PXDN, QPCT, RAB22A, RAB27B, RAB29, RAB31, RAB32, RAB33A, RAB4B, RAB5C, RAB6A, RAB6D, RABEP2, RABGGTA, RABIF, RAC2, RAI1, RALA, RALB, RALGDS, RAMP2, RAP1A, RAP1B, RAP1GDS1, RAP2B, RAPGEF1, RAPGEF3, RAPGEF5, RASA3, RASA4, RASGRP3, RASIP1, RASSF1, RASSF2, RASSF8, RB1, RBM24, RBMS3, RCSD1, RD3, RDX, RECK, REEP3, RELA, RELL1, RELN, RELT, RENBP, REP15, RETSAT, RFTN1, RFTN2, RGCC, RGL1, RGS1, RGS10, RGS12, RGS18, RGS19, RGS20, RGS3, RGS4, RGS5, RHAG, RHOB, RHOBTB1, RHOBTB3, RHOC, RHOG, RHOJ, RILPL1, RILPL2, RIN1, RIN2, RIN3, RIOK3, RIPK3, RIPOR1, RIT1, RNASE1, RNASEK, RNF103, RNF11, RNF113A, RNF14, RNF144A, RNF149, RNF152, RNF19A, RNF19B, RNF24, RNF6, RNFT1, RNH1, RNPEPL1, ROBO4, RP1L1, RP2, RP9, RPS6KA2, RPS6KA3, RPS6KA4, RRAGC, RSPH3, RSPO3, RTL5, RTL8B, RTN1, RUNX1, RUSC2, RWDD1, RWDD2B, S100A11, S100A13, S100A16, S100A3, S100A4, S100A6, S1PR1, SAMD14, SAMD9, SAMSN1, SASH1, SAT1, SBDS, SCARF1, SCHIP1, SCML1, SCN3B, SCN7A, SCN9A, SCO2, SCRN3, SDCBP2, SDCCAG8, SDF4, SDSL, SEC14L1, SEC14L2, SEL1L, SELE, SELENOK, SELENOP, SELL, SELP, SELPLG, SEMA3G, SEMA6B, SEMA7A, SEPTIN5, SERF2, SERINC1, SERINC3, SERPINB1, SERPINB2, SERPINB6, SERPINB8, SERPINE1, SERPINI1, SERTAD1, SERTAD2, SETBP1, SETD7, SFXN3, SGCE, SGIP1, SGMS2, SGSH, SH2B3, SH2D3C, SH3BGRL3, SH3BP5, SH3GLB1, SH3PXD2A, SH3RF3, SH3TC1, SH3TC2, SHANK1, SHANK3, SHC2, SHE, SHOX2, SHROOM4, SIAE, SIGLEC9, SIL1, SIPA1L2, SIRT2, SKAP2, SLA, SLA2, SLC10A3, SLC10A7, SLC12A2, SLC12A5, SLC12A6, SLC16A13, SLC16A3, SLC17A5, SLC1A4, SLC22A4, SLC25A20, SLC25A30, SLC25A43, SLC26A11, SLC26A2, SLC28A3, SLC2A6, SLC35A1, SLC35D2, SLC35E4, SLC35G2, SLC38A10, SLC38A6, SLC39A13, SLC40A1, SLC41A2, SLC43A3, SLC45A4, SLC46A3, SLC48A1, SLC49A3, SLC6A12, SLC6A17, SLC6A4, SLC7A7, SLC9A1, SLC9A9, SLC9B2, SLCO2B1, SLFN11, SLFN14, SLFN5, SLIT2, SLITRK4, SLITRK6, SMAD1, SMAD6, SMAGP, SMARCA2, SMOX, SMPD1, SMPDL3A, SMTN, SMTNL1, SMURF2, SMYD2, SNAI2, SNCA, SNRK, SNX14, SNX29, SNX3, SNX9, SOAT1, SOS2, SOX17, SOX18, SOX5, SOX7, SP6, SPARC, SPART, SPATA18, SPATA7, SPHK1, SPI1, SPMIP4, SPN, SPNS2, SPP1, SPRYD3, SPRYD7, SPTA1, SPTAN1, SPTB, SPTBN1, SPTBN5, SQSTM1, SRGN, SRPX, SRPX2, SRR, SRXN1, SSH1, SSTR1, ST3GAL1, ST3GAL3, ST3GAL5, ST3GAL6, ST6GALNAC4, ST8SIA2, ST8SIA4, ST8SIA6, STAB1, STARD13, STARD3NL, STARD8, STAT5A, STC1, STEAP1, STEAP1B, STIM1, STING1, STK10, STK40, STOML1, STS, STX11, STX12, STX4, STX7, STXBP5, SUCLG1, SUCNR1, SUFU, SULF2, SULT1A1, SULT1C4, SUMF2, SUN2, SUSD1, SUSD6, SVIL, SYBU, SYK, SYNE1, SYNE3, SYNJ1, SYNJ2, SYNM, SYNPO, SYT11, SYT17, SYTL3, SYTL4, SZT2, TAC1, TACC1, TAGLN2, TAL1, TALDO1, TAMALIN, TANC1, TANC2, TANGO2, TANK, TBC1D10B, TBC1D12, TBC1D22A, TBC1D25, TBC1D8, TBC1D9, TBL2, TBX15, TBX18, TBX20, TBX3, TBXA2R, TBXAS1, TCAF1, TCEAL1, TCEAL7, TCEAL9, TCHH, TCIM, TCIRG1, TCP11L2, TDRD7, TDRD9, TEC, TECPR1, TENT5C, TERF2IP, TESC, TET2, TEX264, TFEC, TFPI, TFPI2, TGFB1, TGFB1I1, TGFB2, TGFBI, TGFBR2, TGM2, TGM3, THAP2, THBD, THBS1, THBS3, THSD1, TICAM1, TIE1, TIGD6, TIMP1, TIMP2, TIMP3, TIPARP, TIPE1, TIPE2, TIPE3, TIRAP, TLL1, TLN1, TLNRD1, TLR4, TLR6, TM2D2, TM4SF1, TM4SF18, TM6SF1, TMBIM1, TMC6, TMC7, TMC8, TMCC3, TMED4, TMED5, TMED7-TICAM2, TMED9, TMEM100, TMEM101, TMEM109, TMEM117, TMEM120A, TMEM123, TMEM150C, TMEM156, TMEM163, TMEM164, TMEM167B, TMEM204, TMEM217, TMEM219, TMEM233, TMEM255B, TMEM26, TMEM263, TMEM35B, TMEM38B, TMEM40, TMEM44, TMEM59, TMEM65, TMEM74B, TMEM86A, TMEM87B, TMEM88, TMEM9B, TMOD2, TMPRSS11E, TMPRSS11F, TMSB10, TMSB4X, TMUB2, TMX3, TMX4, TNFAIP1, TNFAIP3, TNFAIP8, TNFRSF10A, TNFRSF10B, TNFRSF10C, TNFRSF10D, TNFRSF11B, TNFRSF14, TNFRSF19, TNFRSF1B, TNFRSF9, TNFSF10, TNFSF12, TNFSF4, TNFSF9, TNIP1, TNK2, TNS2, TNXB, TOLLIP, TOM1, TOM1L2, TOR4A, TOX2, TP53I11, TP53I3, TP53INP1, TP53INP2, TPP1, TRAF6, TRAK2, TRAPPC3, TREM2, TREML1, TREML2, TREX1, TRIB3, TRIM3, TRIM38, TRIM4, TRIM47, TRIM55, TRIM67, TRIM8, TRPC6, TRPV2, TSC22D1, TSC22D4, TSHZ1, TSPAN11, TSPAN13, TSPAN15, TSPAN18, TSPAN32, TSPAN5, TTC13, TTC28, TTC29, TTC3, TTC7B, TTLL7, TTR, TUBA1A, TUBA8, TUBAL3, TUBB1, TUBB6, TWF2, TXK, TXNDC11, TXNIP, TYK2, TYMP, TYROBP, UACA, UAP1L1, UBALD2, UBASH3B, UBC, UBE2B, UBE2J1, UBTD1, UBXN6, UEVLD, ULBP2, UNC13D, UNC45B, UNC5B, UNC5C, UPP1, USE1, USHBP1, USP3, USP38, VAMP3, VAMP5, VASH1, VAT1, VAV1, VAV3, VEPH1, VIM, VPS11, VPS13C, VPS28, VPS29, VPS37B, VSIR, VWA5A, VWCE, VWF, WAS, WASHC2A, WASHC3, WBP1L, WBP2, WDR13, WDR37, WDR45, WDR47, WIPF1, WIPI1, WLS, WNK4, WNT11, WNT4, WT1, WWTR1, XIRP2, XKR4, XPNPEP1, YAF2, YJU2B, YOD1, YPEL2, YPEL5, ZBTB16, ZBTB20, ZBTB38, ZBTB4, ZBTB42, ZC3H12C, ZCCHC2, ZDHHC14, ZDHHC21, ZEB1, ZEB2, ZFAND2A, ZFHX3, ZFP36, ZFPM1, ZFPM2, ZFYVE1, ZFYVE16, ZFYVE19, ZHX1, ZMAT3, ZMAT5, ZNF185, ZNF222, ZNF25, ZNF251, ZNF319, ZNF366, ZNF436, ZNF441, ZNF467, ZNF469, ZNF503, ZNF516, ZNF518B, ZNF521, ZNF524, ZNF547, ZNF624, ZNF704, ZNF792, ZNF800, ZNF823, ZNF862, ZSWIM6, ZSWIM8, ZXDA
